Source: Rummagene, which extracts columns of genes from supplementary tables. Genes are given as human symbols even where the study used another organism, and not in the table's order.

Genes (5): NF1, BLMH, EFCAB5, RAB11FIP4, CPD
Column: v1.xml-Table_3-Gene_Symbol

Paper: PMC2883270
